Source: Rummagene, which extracts columns of genes from supplementary tables. Genes are given as human symbols even where the study used another organism, and not in the table's order.

Genes (8): CIITA, CREB1, NFYA, NFYB, NFYC, RFX5, RFXANK, RFXAP
Column: ejcp-29-531.nxml--Gene
Caption: frequencies on MHC class II regulatory genes in each group is shown in Table **2**  Association between variants on major histocompatibility complex class II regulatory genes and risk of nasopharyngeal carcinoma in the Hainan populationCaseCIITACREB1RFX5RFXAPRFXANKNFYANFYBNFYC

Paper: PMC7531501
